Gene lists read by software from the paper's tables and supplementary files (Rummagene). Names were converted to human gene symbols, whatever the organism studied; row order is not kept.

Genes (620): ABCA13, ABLIM1, ACAA2, ACAT1, ACIN1, ACLY, ACOX1, ACTB, ACTC1, ACTN1, ACTN4, ACTR2, ACTR3, ADGRE5, AHNAK, AIMP1, AK1, ALDOA, ALPP, ALYREF, AMMECR1L, ANP32A, ANP32B, ANP32E, ANXA1, ANXA2, ANXA5, ANXA8L1, ARPC1B, ARPC3, ARPC5, ASS1, ATAD3A, ATOX1, ATP1A1, ATP5F1A, ATP5F1B, ATP5F1C, ATP5F1D, ATP5PO, ATXN2L, BACC1, BAG1, BAG2, BAG3, BANF1, BCAS2, BCLAF1, BLOC1S4, BLVRB, BOLA2, BTF3, C4B, C5, C5orf24, CACYBP, CALM3, CALR, CAPRIN1, CAPZA1, CAPZA2, CAPZB, CARHSP1, CAVIN1, CAVIN3, CBX1, CBX3, CBX5, CCDC12, CCDC9, CCT2, CCT4, CCT5, CCT6A, CCT7, CCT8, CDA, CDC42, CDC5L, CDCA5, CDK1, CEBPB, CERS5, CETN2, CFL1, CGAS, CHCHD3, CHMP4B, CHP1, CKAP4, CLIC1, CLIP1, CLTC, CLU, CMC1, CNN2, CNNM3, CNOT12, CORO1C, COX6C, CRIP2, CSRP1, CSTB, CTNNA1, CTNNA2, CTNNA3, CTNNBL1, CTTN, CWC15, CYLD, DAPK3, DBI, DBN1, DCD, DCTN2, DDB1, DDX1, DDX17, DDX21, DDX39A, DDX3X, DDX47, DDX5, DERA, DHX15, DHX9, DIAPH1, DNAJA1, DNAJA2, DPYSL2, DRG1, DSG2, DSP, DSTN, DUSP3, DUT, DYNLL1, DYNLRB1, EBNA1BP2, EEA1, EEF1B2, EEF1D, EEF1G, EEF2, EFHD2, EFTUD2, EIF2AK2, EIF3F, EIF3M, EIF4A1, EIF4A3, EIF5A, EIF6, ELAVL1, ELOB, ELOC, EMD, ENAH, ENO1, EPPK1, ERH, EVPL, EWSR1, EXOSC4, EZR, FARSA, FASN, FASTKD5, FAU, FBL, FH, FKBP1A, FLNA, FLNB, FN1, FSCN1, FTH1, FTL, FUBP3, FUS, FXR1, G3BP1, G3BP2, G6PD, GAPDH, GAR1, GEMIN2, GFER, GH1, GMPS, GNB4, GRN, GSTA5, GSTM3, GSTP1, GTF2F2, GYG1, GYS1, H1-2, H1-4, H1-5, H2AC14, H2AX, H2AZ2, H2BC14, H2BC21, H3-3B, H3-7, H4C1, HBB, HDGF, HINT1, HLA-A, HMG20A, HMMR, HNRNPA0, HNRNPA1, HNRNPA2B1, HNRNPA3, HNRNPAB, HNRNPC, HNRNPD, HNRNPDL, HNRNPF, HNRNPH1, HNRNPH2, HNRNPH3, HNRNPK, HNRNPL, HNRNPM, HNRNPR, HNRNPU, HOMER3, HRG, HSD17B10, HSP90AA1, HSP90AB1, HSPA1B, HSPA4, HSPA5, HSPA6, HSPA8, HSPA9, HSPB1, HSPD1, HSPE1, IGF2BP3, IGLL5, IL12RB2, ILF2, ILF3, IMP3, IMPDH2, ISY1, JUP, KATNBL1, KHDRBS1, KHSRP, KIFC1, KPNA2, KPNB1, KRT18, LAMB3, LAMC2, LAMTOR1, LAMTOR4, LARP4, LASP1, LDHA, LDHB, LIMA1, LIMCH1, LIN7C, LMNA, LMNB1, LMNB2, LMO7, LNP1, LOC400499, LPCAT2, LRRC59, LRRFIP2, LSM12, LSM5, LUZP1, MACROH2A1, MAGOH, MAP4, MAP7, MAPRE1, MAT2A, MATR3, MCM3, MCM5, MCM7, MID1IP1, MIEF1, MIF, MISP, MKI67, MLF2, MOV10L1, MPG, MPRIP, MRPS14, MRPS34, MSLN, MSN, MT-CO2, MYH10, MYH14, MYH9, MYL1, MYL12A, MYL6, MYL6B, NACA, NAP1L1, NAP1L4, NARS1, NCBP2, NDUFA13, NDUFAF3, NDUFB4, NDUFS3, NDUFS6, NHP2, NME1, NOL6, NONO, NOP10, NOP16, NOP2, NOP56, NOP58, NPM1, NPM3, NQO1, NSUN2, NTMT1, NUCLEOLIN, NUDC, NUDT4, NUFIP2, NUP153, NUP98, OLA1, PABPC1, PABPN1, PAICS, PALS1, PARK7, PAWR, PCBP1, PCMT1, PDIA3, PDIA6, PDLIM1, PDZD11, PELP1, PFDN1, PFDN4, PFN1, PFN2, PGAM1, PGK1, PHB1, PHF5A, PKM, PKP3, PLEC, PLRG1, PLS3, PNN, POF1B, POLDIP3, POLR2C, POLR3B, PPA1, PPHLN1, PPIA, PPIB, PPIL3, PPL, PPM1G, PPP1CA, PPP1R12A, PPP1R13L, PPP1R9A, PPP1R9B, PPP2R1A, PPP2R2A, PRDX1, PRDX2, PRDX3, PRDX5, PRDX6, PRKDC, PRPF19, PRPF4, PRPS1, PSMA2, PSMA4, PSMA7, PSMB1, PSMC2, PSMC3, PSMC6, PSMD11, PSMD14, PSMD2, PSMD4, PSPC1, PTBP1, RAB11A, RACGAP1, RACK1, RALY, RAN, RAP1B, RBBP4, RBM14, RBM17, RBM8A, RBMX, RBX1, RCC2, RCN1, RCN2, RCOR1, RIF1, RNPS1, RPA3, RPL10, RPL10A, RPL11, RPL12, RPL13, RPL13A, RPL14, RPL15, RPL17, RPL18, RPL18A, RPL19, RPL21, RPL23, RPL23A, RPL27, RPL27A, RPL28, RPL29, RPL3, RPL30, RPL31, RPL35, RPL35A, RPL37A, RPL38, RPL4, RPL6, RPL7, RPL7A, RPL8, RPL9, RPLP0, RPLP1, RPLP2, RPN1, RPS10, RPS11, RPS12, RPS13, RPS14, RPS15, RPS15A, RPS16, RPS17, RPS18, RPS19, RPS2, RPS20, RPS21, RPS24, RPS25, RPS27, RPS28, RPS3, RPS3A, RPS4X, RPS5, RPS6, RPS7, RPS8, RPS9, RPSA, RRS1, RTCB, S100A4, S100A6, SAFB, SAP18, SDHA, SEC16A, SEPTIN2, SEPTIN7, SERBP1, SERPINB1, SERPINB6, SERPINH1, SET, SF3A1, SF3A2, SF3A3, SF3B1, SF3B2, SF3B3, SF3B4, SF3B5, SFPQ, SH3GL1, SKP1, SLC16A3, SLC25A5, SLC3A2, SLIRP, SMARCA5, SMC4, SMCHD1, SMU1, SNRNP200, SNRPA1, SNRPD3, SNRPE, SNRPF, SNRPG, SNRPN, SNU13, SNW1, SOS1, SPECC1, SPECC1L, SPINT2, SPTAN1, SPTBN1, SQSTM1, SRP14, SRP9, SRRM2, SRSF3, SRSF7, SRSF9, SSBP1, STIP1, STOML2, SULT1A4, SUN2, SYNCRIP, TAF15, TAGLN2, TBC1D10C, TCOF1, TCP1, TFAM, TFAP2A, TFE3, TFG, TFRC, THOC7, THRAP3, TIAM1, TIMP3, TMOD3, TMPO, TOP2A, TPM1, TPM2, TPM3, TPM4, TPR, TPT1, TPX2, TRIM29, TTC21B, TUBA1B, TUBA4A, TUBB, TUBB4B, TUBB8, TUBG1, TUFM, TWF1, TXN, TXNDC5, TYMS, UBA1, UBC, UBE2L3, UBE2N, UBE3A, UBXN1, UQCRH, UQCRQ, UTP14A, VAPA, VCP, VDAC2, VIM, VTA1, WTAP, XRCC5, XRCC6, YBX1, YWHAE, YWHAG, YWHAQ, YWHAZ, ZC3H15, ZNF185, ZNF326
Column: 41419_2022_4760_MOESM2_ESM.xlsx-UBE3A-MS_vs_IgG_MS-Gene
Caption: Table S2

Paper: PMC8976838
